Paper: PMC11622375
Gene lists read by software from the paper's tables and supplementary files (Rummagene). Names were converted to human gene symbols, whatever the organism studied; row order is not kept.

Column: TMDN_A_2435915_SM4950.docx-0-PCG
Genes (13): MT-ND3, MT-ND2, MT-CO1, MT-CO3, MT-ND1, MT-ND4L, MT-ATP8, MT-ND6, MT-ND5, MT-ATP6, MT-CO2, MT-ND4, MT-CYB
